Paper: PMC8100172
Gene lists read by software from the paper's tables and supplementary files (Rummagene). Names were converted to human gene symbols, whatever the organism studied; row order is not kept.

Column: 41467_2021_22866_MOESM4_ESM.xlsx-TargetGenes-Unnamed_1
Caption: The cells were cultured in Minimum Essential Medium (MEM, Gibco® Life Technologies) supplemented with **1**  Supplementary Data 1
Genes (8): CD300LG TM6SF2 NPC1 NPC2 LDLR MYLIP CYP27A1 TM4SF5
